Paper: PMC10604446 (part 2 of 13)
Gene lists read by software from the paper's tables and supplementary files (Rummagene). Names were converted to human gene symbols, whatever the organism studied; row order is not kept.

Column: 12864_2023_9756_MOESM4_ESM.xlsx-S7_ESCA-GENEID
Caption: observed patterns, we performed cancer-specific functional enrichment analyses for the downregulated Tissue-Specific DEGs (Figure **S4**)  Supplementary Material 4
Genes (1980): AAMDC, AASS, ABCA12, ABCA13, ABCA2, ABCA4, ABCA6, ABCA8, ABCA9, ABHD11, ABI3BP, ABL1, ABLIM1, ACACB, ACADS, ACADSB, ACAN, ACAT1, ACER2, ACHE, ACKR3, ACO2, ACOT7, ACOX2, ACP7, ACSM3, ACSS1, ACTA2, ACTG2, ACTL6A, ACTL8, ADAM12, ADAM23, ADAM28, ADAM33, ADAM8, ADAMDEC1, ADAMTS1, ADAMTS12, ADAMTS13, ADAMTS14, ADAMTS15, ADAMTS18, ADAMTS2, ADAMTS20, ADAMTS8, ADAMTSL1, ADAMTSL3, ADARB1, ADCY1, ADCY5, ADCY6, ADGRD1, ADGRG2, ADGRG7, ADH1B, ADHFE1, ADORA2B, AFF3, AGMO, AGRN, AGTRAP, AHCYL2, AIFM3, AIM2, AK3, AK9, AKAP12, AKAP6, AKR7A3, ALAD, ALDH1A1, ALDH3B2, ALDH6A1, ALDOB, ALG3, ALOX15, ALOXE3, ALYREF, AMACR, AMH, AMIGO2, AMT, AMTN, ANGPT2, ANGPTL1, ANK2, ANKAR, ANKDD1A, ANKRD13B, ANKRD22, ANLN, ANO1, ANO2, ANO5, ANO7, ANOS1, ANP32E, ANXA10, ANXA2R, AOC3, AOX1, AP1S1, AP3M2, APBA2, APBB1, APLN, APLP1, APOBEC3A, APOBEC3B, APOBEC3F, APOBEC3G, APOC1, APOE, APOLD1, AQP9, AR, ARHGAP10, ARHGAP11A, ARHGAP18, ARHGAP24, ARHGAP39, ARHGAP6, ARHGEF28, ARHGEF37, ARHGEF9, ARID3A, ARL11, ARL4C, ARL9, ARMCX4, ARMH4, ARPC1B, ARRB1, ARRDC4, ARSD, ARSI, ARTN, ASAH2, ASAP3, ASF1B, ASPA, ASPM, ASPN, ATAD2, ATOH8, ATP1A2, ATP1B2, ATP1B3, ATP6V0A4, ATP6V1B1, ATP8A1, ATP8B1, AUH, AUNIP, AURKA, AURKB, AVPR1A, AZGP1, B3GNT4, B3GNT5, B4GALNT1, B4GALNT2, B4GALNT3, BAMBI, BANF1, BARX1, BARX2, BASP1, BAX, BCKDHB, BCL11B, BCL2A1, BCL2L12, BDH2, BDNF, BEND5, BEND6, BGN, BHLHA15, BHMT2, BID, BIRC5, BLACAT1, BLM, BMAL2, BMERB1, BMP1, BMP8A, BMPER, BMPR1B, BMX, BOC, BOP1, BORA, BRCA1, BRCA2, BRIP1, BRIX1, BST2, BTBD3, BTD, BTG2, BUB1, BUB1B, C11orf96, C12orf56, C14orf132, C17orf107, C18orf54, C1QTNF12, C1QTNF3, C1QTNF6, C1QTNF7, C1orf115, C1orf116, C20orf204, C21orf58, C22orf23, C3orf18, C3orf70, C4BPA, C4orf46, C5, C5orf34, C6orf141, C7, CA2, CA9, CAB39L, CABP1, CABYR, CACFD1, CACNA1C, CACNA1H, CACNA2D2, CACNB1, CACNB2, CADM3, CADPS2, CALCOCO1, CALD1, CALHM6, CAMK2N2, CAPN12, CAPN13, CAPN9, CAPNS2, CARD11, CARD9, CARNS1, CASP14, CASP5, CASQ2, CAVIN2, CBFB, CBX1, CBX2, CBX3, CBX7, CCBE1, CCDC110, CCDC125, CCDC149, CCDC150, CCDC167, CCDC186, CCDC34, CCDC69, CCDC74A, CCDC74B, CCDC80, CCL18, CCL20, CCL3, CCL3L3, CCL4L2, CCL8, CCN2, CCN4, CCNA1, CCNA2, CCNB1, CCNB2, CCND1, CCNE1, CCNF, CCNJL, CCPG1, CCT2, CCT5, CD177, CD1A, CD1D, CD274, CD276, CD300A, CD300LF, CD302, CD68, CD70, CD80, CD83, CD86, CDA, CDC20, CDC25A, CDC25B, CDC25C, CDC45, CDC6, CDC7, CDCA2, CDCA3, CDCA4, CDCA5, CDCA7, CDCA8, CDH13, CDH2, CDH24, CDH3, CDHR3, CDK1, CDK2, CDK4, CDKN2D, CDKN3, CDNF, CDT1, CEL, CELF2, CENPA, CENPE, CENPF, CENPH, CENPI, CENPK, CENPL, CENPM, CENPN, CENPQ, CENPU, CENPW, CEP19, CEP55, CEP72, CEP85L, CFAP251, CFAP46, CFAP91, CFD, CFL2, CGAS, CGB7, CGNL1, CHAD, CHADL, CHAF1A, CHAF1B, CHD5, CHEK1, CHEK2, CHGB, CHIT1, CHN1, CHPT1, CHRDL1, CHRM3, CHRNA1, CHRNA3, CHRNA7, CHST1, CHST2, CHSY3, CHTF18, CIB2, CILP, CILP2, CIMAP1B, CIMAP3, CIP2A, CIRBP, CKAP2, CKAP2L, CKB, CKLF, CKMT2, CKS1B, CKS2, CLCN2, CLDN1, CLDN16, CLDN2, CLDN3, CLDN4, CLEC3B, CLEC5A, CLEC7A, CLIC6, CLIP3, CLN8, CLSPN, CMPK2, CMSS1, CMTM3, CMTM4, CMTM7, CNGB1, CNN1, CNNM1, CNRIP1, CNTD1, CNTN4, CNTN5, CNTNAP2, COA6, COBLL1, COCH, COL10A1, COL11A1, COL12A1, COL14A1, COL1A1, COL1A2, COL22A1, COL24A1, COL27A1, COL3A1, COL4A1, COL4A3, COL4A4, COL5A1, COL5A2, COL5A3, COL6A3, COL7A1, COL9A3, COLGALT1, COMP, COQ8A, CORO2B, COX6B2, CPAP, CPEB1, CPEB3, CPED1, CPM, CPNE1, CPNE2, CPNE7, CPQ, CRABP2, CRACDL, CREB3L3, CREG2, CRISPLD2, CRY2, CRYL1, CSRNP1, CSRP1, CST1, CST2, CST6, CTH, CTHRC1, CTIF, CTLA4, CTPS1, CTSC, CTSF, CTSV, CXCL1, CXCL10, CXCL11, CXCL12, CXCL17, CXCL3, CXCL5, CXCL6, CXCL8, CXCL9, CYB5A, CYB5R2, CYBRD1, CYFIP2, CYP1B1, CYP24A1, CYP26B1, CYP27B1, CYP27C1, CYP2B6, CYP2U1, CYP2W1, CYP4F11, CYRIB, CYSTM1, DAAM2, DACT3, DBF4, DBF4B, DBT, DCBLD1, DCLK1, DCLK2, DCLRE1B, DDIAS, DDR2, DDX39A, DEFB4A, DEPDC1, DEPDC1B, DEPTOR, DGKD, DGLUCY, DHRS7, DISP1, DIXDC1, DKK2, DLC1, DLEU7, DLG2, DLGAP3, DLGAP5, DLK2, DLX1, DLX4, DLX5, DLX6, DMBX1, DMC1, DMD, DMP1, DMPK, DMRT2, DNA2, DNAAF9, DNAH2, DNAJC12, DNAJC28, DNAJC6, DNER, DNM1, DNMT1, DNMT3B, DOC2A, DOCK3, DPF1, DPT, DRC11, DSC1, DSCC1, DSN1, DTL, DTYMK, DUSP10, DUSP19, DUSP2, DUSP6, DUSP9, DYNLT2B, E2F1, E2F7, ECE2, ECEL1, ECHDC2, ECI2, ECT2, EFCAB6, EFNB1, EGFL6, EIF4E3, EIF4EBP3, EIF5A2, ELAPOR1, ELFN2, ELL2, ELOVL2, EME1, EML1, EN1, EN2, ENOX1, ENPP1, ENPP5, ENTREP1, EPB41L4A, EPB41L4B, EPHB2, EPM2A, EPN3, EPOP, EPSTI1, ERCC6L, EREG, ERFE, ERN1, ERO1B, ERP27, ERVMER34-1, ESCO2, ESM1, ESPL1, ESPN, ESRRG, ETFBKMT, ETFDH, ETV4, EVA1A, EVA1B, EXO1, EZH2, F10, F12, F2R, F2RL2, F5, F8, FAAP24, FABP3, FADD, FAM107A, FAM107B, FAM110D, FAM111B, FAM13A, FAM149A, FAM174B, FAM177B, FAM20A, FAM222A, FAM229B, FAM47E, FAM89A, FANCA, FANCB, FANCD2, FANCI, FAP, FAT3, FAXDC2, FBLN1, FBN2, FBXL13, FBXO39, FBXO43, FBXO45, FBXO5, FCER1G, FCGR1A, FCGR2A, FCGR3A, FCHO1, FDCSP, FEN1, FERMT2, FFAR2, FGD4, FGD6, FGF19, FGF2, FHIT, FHL1, FHL5, FIBCD1, FIGNL1, FILIP1, FILIP1L, FIRRM, FJX1, FKBP5, FLG, FLNA, FLNC, FLVCR2, FMO1, FMO5, FMOD, FNBP1, FNDC1, FNDC11, FNDC5, FOLH1, FOSL1, FOXC2, FOXD1, FOXE1, FOXF1, FOXL1, FOXL2, FOXM1, FOXN3, FOXP3, FOXS1, FPR3, FRY, FSCN1, FSIP2, FUT9, FXYD5, FYB1, FYCO1, FZD2, FZD4, FZD6, FZD8, G0S2, GAB2, GABARAPL1, GABRA3, GABRD, GABRE, GABRQ, GAD1, GADD45B, GAL3ST4, GALNT10, GALNT12, GALNT15, GALNT16, GAS2, GAS2L3, GASK1A, GATA3, GBGT1, GBP1, GBP5, GCLM, GCNT2, GCNT4, GDAP1, GDF7, GFRA1, GGCT, GGH, GGTA1, GHR, GINS1, GINS2, GINS3, GINS4, GJA3, GJB4, GJB7, GK, GKAP1, GLDC, GLS, GLTPD2, GLUL, GMPR, GNAL, GNAO1, GNAZ, GNB1L, GNG7, GNGT1, GNLY, GOLGA7B, GOLGA8N, GPC2, GPD1L, GPER1, GPR146, GPR155, GPR176, GPR19, GPR3, GPR84, GPRASP1, GPRC5C, GPRIN1, GPT, GPT2, GPX3, GRAMD1C, GREB1, GREM2, GRIK5, GRIN2A, GRIN3B, GRINA, GRIP2, GRM4, GSN, GSTM1, GSTM5, GTF2IRD2, GTSE1, GZMB, H1-10, H1-4, H2AC8, H2AX, H2BC11, H2BC26, H2BC8, H2BC9, H3C10, H3C8, H4C9, HACD1, HAL, HAP1, HAPLN3, HAS3, HASPIN, HAVCR2, HDC, HELLS, HENMT1, HEPHL1, HERPUD1, HES4, HEY1, HHIP, HIF3A, HILPDA, HIPK2, HJURP, HLA-B, HLA-DQA1, HMCN2, HMGA2, HMGB2, HMGB3, HMMR, HOMER2, HOXA1, HOXB7, HOXB8, HOXB9, HOXC10, HOXC11, HOXC12, HOXC13, HOXC6, HOXC8, HOXC9, HOXD10, HOXD11, HOXD13, HOXD8, HOXD9, HPGD, HPN, HRH2, HROB, HS6ST2, HSPA1A, HSPA1B, HSPA6, HSPB6, HSPB7, HTR1D, IBSP, ICAM1, ICAM5, ICOS, IDH2, IDO1, IER5, IER5L, IFI16, IFI27, IFI27L2, IFI35, IFI44, IFI6, IFIT1, IFIT2, IFIT3, IFITM1, IFITM10, IFITM3, IGF2BP1, IGF2BP3, IGFBP2, IGFBP3, IGFBP5, IGFBP6, IGFL1, IGFL2, IGFL4, IGIP, IKBIP, IL11, IL12RB2, IL13RA2, IL1A, IL1B, IL1RAP, IL23A, IL24, IL27RA, IL31RA, IL32, IL33, IL33R, IL36G, IL4I1, IL6ST, INAFM2, INHBA, INMT, INPP5J, IQGAP2, IQGAP3, IRAG1, IRF7, ISG15, ISYNA1, ITGA10, ITGA2, ITGA3, ITGA7, ITGA8, ITGA9, ITGAX, ITGB2, ITGB8, ITIH5, ITM2A, ITPR1, JADE1, JAG1, JAG2, JAM2, JAM3, JPH2, JPT1, KALRN, KANK2, KANK3, KAT2B, KCNAB1, KCNB1, KCNC3, KCND3, KCNG3, KCNJ11, KCNK3, KCNMA1, KCNMB1, KCNQ1, KCNS1, KCNS3, KIAA0319, KIAA0513, KIAA1191, KIAA1549L, KIAA1958, KIF11, KIF14, KIF15, KIF18A, KIF18B, KIF20A, KIF20B, KIF22, KIF23, KIF24, KIF2C, KIF3C, KIF4A, KIF5C, KIFC1, KIT, KL, KLF15, KLF9, KLHDC1, KLHDC7B, KLHDC8A, KLK14, KLK5, KNL1, KNTC1, KPNA2, KREMEN2, KRT1, KRT15, KRT16, KRT17, KRT23, KRT31, KRT75, KRT86, KRTAP4-1, KYNU, LAG3, LAMA1, LAMA2, LAMA3, LAMB2, LAMB3, LAMC2, LAMC3, LAMP3, LAMP5, LAPTM5, LARGE1, LBH, LBX2, LCE3D, LDB2, LDB3, LDHD, LEF1, LEMD1, LEPR, LGALS1, LGALS7, LGALS7B, LGI4, LHX2, LIF, LIFR, LIG1, LILRB4, LILRB5, LIMD2, LIMK1, LIMS2, LIN7A, LINGO1, LIPG, LIPM, LMF1, LMNB1, LMNB2, LMO3, LMOD1, LMX1B, LNX1, LONRF2, LOXL2, LPCAT1, LPP, LRCH2, LRFN4, LRIG1, LRMDA, LRP8, LRRC15, LRRC2, LRRN4CL, LTB, LTBP4, LTO1, LURAP1, LY6E, LYLDT1, LYPD1, LYPD5, LYRM9, LYVE1, MAD2L1, MAGEA3, MAGEA4, MAGEA6, MAGI1, MAGI2, MAGI3, MAGIX, MAMDC2, MAN1C1, MAOA, MAP6, MAP6D1, MAP7D2, MAPK12, MAPK15, MAPK4, MAPK8IP2, MAPT, MASP1, MASTL, MAT1A, MATCAP2, MCM10, MCM2, MCM3, MCM4, MCM5, MCM6, MCM7, MCM8, MDFI, MDK, ME3, MECOM, MED30, MEDAG, MELK, MELTF, MEP1A, MEST, METTL27, MEX3A, MEX3B, MFAP2, MFAP4, MFAP5, MFSD2A, MICB, MICU3, MINDY1, MIS18A, MITF, MKI67, MKRN3, MLIP, MLXIPL, MLYCD, MME, MMP1, MMP10, MMP11, MMP12, MMP13, MMP14, MMP17, MMP3, MMP7, MMP9, MMRN1, MMS22L, MND1, MNDA, MOCS1, MPC1, MPZ, MRGBP, MRGPRF, MROH7, MROH8, MRPL14, MRPL21, MRPL47, MSC, MSN, MSR1, MSRB3, MSX2, MT1A, MT1E, MT1F, MT1G, MT1H, MT1M, MT1X, MTARC2, MTBP, MTFR1L, MTFR2, MTHFD1L, MTURN, MUC12, MUC16, MUC5B, MUCL3, MX1, MYBL2, MYEF2, MYH11, MYL9, MYLK, MYO1B, MYOCD, MYOM2, MYOM3, MYORG, MYRIP, MYZAP, MZT1, N4BP3, NABP1, NACC2, NAGS, NAP1L5, NAT14, NATD1, NAV1, NBEA, NBPF12, NCAM1, NCAPD2, NCAPG, NCAPG2, NCAPH, NCF2, NCMAP, NDC1, NDC80, NEB, NECAB1, NECAB3, NECTIN3, NEDD4L, NEFL, NEFM, NEGR1, NEIL3, NEK2, NEMP1, NEURL3, NEXN, NFIA, NFIC, NFIX, NFKBIE, NIBAN1, NICN1, NKD2, NKX2-8, NLRC5, NMB, NME1, NNT, NOS2, NOSTRIN, NOVA1, NOX1, NOX4, NPM3, NPR1, NR2F2, NR3C2, NR4A3, NREP, NRG1, NRM, NRTN, NTF4, NTM, NTN1, NTN4, NTS, NUCB2, NUDT1, NUF2, NUP107, NUP155, NUP62CL, NUSAP1, NWD1, NXPH3, NXPH4, OAS1, OAS2, OAS3, OCA2, ODAM, ODC1, ODF2L, OGN, OIP5, OLFM2, OLFM4, OLFML2B, OLR1, OR2I1, ORAI2, ORC1, ORC6, OSCAR, OSM, OSR1, OTX1, OXCT1, P2RY14, P2RY6, P3H1, P4HA3, PACC1, PACSIN1, PADI3, PAFAH1B3, PAFAH2, PAICS, PAIP2B, PAK3, PALM3, PANX2, PAQR4, PAQR5, PARD3B, PARP12, PARP9, PARPBP, PAX9, PBK, PBLD, PBXIP1, PCCA, PCDH9, PCED1B, PCLAF, PCNA, PCSK9, PDCD4, PDE1A, PDE1B, PDE1C, PDE2A, PDE4D, PDE7B, PDE8B, PDGFD, PDIA2, PDK4, PDPN, PDZD4, PDZRN3, PDZRN4, PEG3, PER1, PEX7, PFDN2, PFDN4, PFN2, PGBD5, PGC, PGF, PGGHG, PGLYRP4, PGM5, PHLDA2, PHYHD1, PHYHIP, PI15, PI16, PI3, PIERCE2, PIF1, PIK3AP1, PIK3C2G, PILRA, PIMREG, PINK1, PITPNC1, PIWIL1, PKIB, PKMYT1, PKNOX2, PLA2G2A, PLA2G2F, PLA2G4E, PLA2G7, PLAC9, PLAU, PLAUR, PLCD4, PLCE1, PLCL1, PLEK2, PLEKHG4, PLIN4, PLIN5, PLK1, PLK2, PLK4, PLLP, PLN, PLOD3, PLPP3, PLPP4, PLXNA4, PMAIP1, PMEPA1, PMM1, PNPLA1, PNPLA3, PNPLA7, POC1A, PODN, PODNL1, POGLUT2, POLA2, POLD1, POLE2, POLQ, POLR1G, PON2, POPDC1, POTEE, POTEF, POU6F1, POU6F2, PPFIA1, PPFIBP2, PPM1K, PPP1R12B, PPP1R14A, PPP1R1B, PPP1R35, PPP1R36, PPP1R3G, PPT1, PRAME, PRC1, PRDM1, PRDM16, PRELP, PREX2, PRICKLE2, PRIM1, PRIM2, PRIMA1, PRKAB1, PRKACB, PRKAR2B, PRKN, PRLR, PRPH2, PRR11, PRR19, PRR5L, PRR7, PRRG3, PRRX2, PRUNE2, PRX, PSAPL1, PSCA, PSMB3, PSMB9, PSMD3, PSME2, PSRC1, PTCHD1, PTGER2, PTGER3, PTGES, PTGIS, PTH2R, PTHLH, PTK7, PTPN12, PTPN21, PTPRB, PTPRM, PTPRN2, PTTG1, PUS7, PXDN, PXMP2, PYCARD, PYCR3, PYGM, QPCT, RAB11FIP2, RAB26, RAB27A, RAB27B, RAB42, RAB4A, RAB9B, RAC2, RACGAP1, RAD51, RAD51AP1, RAD54L, RAI14, RAI2, RANBP1, RAP1GAP, RAP1GAP2, RAP2B, RAPGEF4, RARRES1, RASD2, RASSF6, RBL1, RBM47, RBP1, RBP4, RBPMS, RBPMS2, RCAN2, RCC1, RCC2, RCN3, RDM1, REC8, RECK, RECQL4, REEP1, RELL1, RELN, RELT, REPS2, RFC3, RFC4, RFC5, RGMB, RGN, RGS1, RGS11, RGS16, RGS19, RGS2, RGS9, RHBDF2, RHEBL1, RHOBTB1, RHOU, RHPN1, RIBC2, RIC3, RIMS3, RIPK2, RIPPLY3, RMI2, RNASE4, RNASE7, RNASEH2A, RNF180, RNLS, ROR1, RORC, ROS1, RPA3, RPL22L1, RPL39L, RPS6KA5, RPS6KA6, RPTN, RRM2, RSAD2, RSPO3, RTKN, RTL5, RTN4R, RTN4RL2, RUMY1, RUMY2, RUMY3, RUMY4, RUNX2, RUNX3, RUVBL1, RYR2, S100A12, S100A3, S100A6, S100A7, S100A7A, S1PR1, S1PR5, SAA1, SAA2, SALL4, SAMD13, SAMD9, SAMSN1, SAPCD2, SARDH, SASH1, SASS6, SATB1, SBSPON, SCARA5, SCARB1, SCD, SCN7A, SCNN1B, SCNN1G, SCUBE2, SDHAF3, SDS, SEC14L5, SEC61G, SECISBP2L, SEM1, SEMA3E, SEMA3G, SEMA5B, SEMA7A, SERP2, SERPINA5, SERPINB9, SERPINE1, SERPINE2, SERPINH1, SERPINI1, SESN1, SFRP4, SGCA, SGO1, SGO2, SGSM3, SH2D2A, SH2D5, SH3BGR, SH3BP1, SH3BP5, SHC2, SHCBP1, SHE, SHOX2, SIDT2, SIGLEC10, SIGLEC12, SIGLEC7, SIK2, SINHCAF, SIRPB1, SIX1, SIX2, SKA1, SKA3, SKP2, SLAMF8, SLC11A1, SLC13A3, SLC13A5, SLC16A10, SLC16A13, SLC16A3, SLC16A7, SLC18A2, SLC1A2, SLC22A17, SLC25A34, SLC25A4, SLC26A9, SLC28A3, SLC2A1, SLC2A12, SLC2A4, SLC2A6, SLC2A9, SLC39A10, SLC39A14, SLC3A2, SLC41A2, SLC43A1, SLC45A1, SLC47A1, SLC4A2, SLC52A2, SLC5A12, SLC5A5, SLC60A1, SLC6A1, SLC6A14, SLC6A16, SLC6A2, SLC7A2, SLC7A7, SLC9A2, SLC9A4, SLCO1B3, SLCO3A1, SLIT2, SLIT3, SLITRK6, SMARCD3, SMC4, SMIM1, SMIM10L2B, SMIM14, SMKR1, SMOC2, SMTN, SNAI1, SNAI2, SNAI3, SNAPC1, SNED1, SNORC, SNRPB, SNRPD1, SNRPF, SNRPG, SNRPN, SNTB1, SNX10, SOBP, SOCS1, SOCS2, SORBS1, SORBS2, SOWAHA, SOX11, SOX17, SOX30, SP6, SPAG5, SPARC, SPARCL1, SPC24, SPC25, SPDL1, SPEG, SPI1, SPINDOC, SPINK4, SPOCD1, SPON1, SPON2, SPP1, SPRN, SPRR2B, SPRR2F, SPRR2G, SPRR4, SPTBN4, SRL, SRPX, SSC4D, SSC5D, SSTR2, STARD10, STARD13, STARD8, STARD9, STAT1, STC2, STEAP1, STEAP1B, STIL, STMN1, STON1, STRA6, STRIP2, STUM, STX12, STX19, STX1A, SUCLG2, SUCNR1, SUGCT, SULF1, SULF2, SULT1B1, SVEP1, SYBU, SYCP3, SYNE1, SYNE3, SYNJ2BP, SYNM, SYNPO2, SYT14, SYT7, SYTL3, TACC1, TACC3, TACR2, TAFA2, TAFA5, TAGLN, TAP1, TAP2, TBC1D14, TBC1D31, TBC1D9, TBX15, TBX4, TCEA3, TCEAL3, TCEAL7, TCF19, TCF21, TCHH, TCOF1, TCP11L2, TDO2, TDRD5, TEAD4, TECPR1, TEDC2, TENT5C, TERT, TESMIN, TFAP2A, TFF2, TFPI2, TFR2, TFRC, TG, TGFB2, TGFBI, TGFBR2, TGFBR3, THBS2, THRB, THSD1, THSD4, THY1, TICRR, TIMELESS, TIMP1, TIMP4, TK1, TLCD4, TLN1, TLR2, TM4SF1, TM4SF19, TM7SF2, TMC6, TMCC2, TMEM161B, TMEM171, TMEM200C, TMEM220, TMEM237, TMEM25, TMEM26, TMEM45A, TMEM47, TMEM86B, TMEM8B, TMOD1, TMSB10, TMT1A, TNC, TNF, TNFAIP2, TNFAIP3, TNFAIP6, TNFRSF11B, TNFRSF12A, TNFRSF18, TNFRSF25, TNFRSF4, TNFRSF9, TNFSF10, TNFSF11, TNFSF12, TNFSF18, TNFSF9, TNIP3, TNNI2, TNNT1, TNS1, TNS2, TNS4, TNXB, TOGARAM2, TOM1L2, TONSL, TOP1MT, TOP2A, TOPBP1, TOX, TP63, TPM1, TPM2, TPRG1, TPX2, TRAIP, TREM1, TREM2, TRIB3, TRIM59, TRIP13, TRIP6, TROAP, TSC22D3, TSPAN10, TSPAN12, TSPYL2, TSPYL4, TTC28, TTC6, TTF2, TTK, TTLL10, TTLL7, TTYH3, TUBB, TWIST1, TXNIP, TYMP, TYMS, TYROBP, UBD, UBE2C, UBE2L6, UBE2QL1, UBE2S, UBE2T, UBL3, UCHL1, UCN2, UHRF1, ULBP1, ULBP2, UNC13B, UPK1B, UPP1, UPRT, USP18, USP53, UTRN, VAMP2, VGLL1, VMO1, VSIG1, VSIG2, VWA2, VWDE, WARS1, WASF3, WDHD1, WDR53, WDR54, WDR62, WDR72, WFDC1, WFDC5, WIPF3, WLS, WNK4, WNT11, WNT2, WNT3, WNT7A, WSCD1, XCL1, XPR1, XRCC2, XRCC4, XYLT2, YBX2, YDJC, YEATS2, YPEL1, ZBED3, ZBTB16, ZBTB47, ZC3H12A, ZC3H6, ZCCHC24, ZFP2, ZFYVE28, ZHX1-C8orf76, ZHX3, ZMAT1, ZNF114, ZNF132, ZNF280C, ZNF285, ZNF331, ZNF367, ZNF385B, ZNF396, ZNF415, ZNF425, ZNF429, ZNF467, ZNF469, ZNF470, ZNF471, ZNF483, ZNF491, ZNF493, ZNF540, ZNF552, ZNF57, ZNF570, ZNF583, ZNF626, ZNF660, ZNF662, ZNF677, ZNF695, ZNF763, ZNF778, ZNF85, ZNF852, ZP3, ZSCAN18, ZWILCH, ZWINT
